Paper: PMC7385526
Source: Rummagene, which extracts columns of genes from supplementary tables. Genes are given as human symbols even where the study used another organism, and not in the table's order.

Column: onco-14-2-466.nxml--CD_markers
Caption: agonists, which is a therapeutic strategy inducing the death of Burkitt’s lymphoma (BL) cells (**Table 4**)  Polymorphisms of immune-related CD markers and prognostic effects in hematological malignanciesTLR4TLR2CD14 moleculeTLR9CD28 moleculeICOSCTLA-4
Genes (7): CD14 CD28 CTLA4 ICOS TLR2 TLR4 TLR9

Column: onco-14-2-466.nxml--Annotation_name
Genes (5): CTLA4 ICOS TLR2 TLR4 TLR9
